Paper: PMC11326809
Source: Rummagene, which extracts columns of genes from supplementary tables. Genes are given as human symbols even where the study used another organism, and not in the table's order.

Column: jiad370.nxml-Table_2-Gene_Name
Genes (7): NCF2 C10orf71 SLC22A4 FCER1A TNF ITGB2 SLC22A5

Column: jiad370.nxml-Table_2-Ensembl_Gene_Name
Genes (30): IL15 CD59 IL4 JARID2 ADAM33 CX3CR1 C11orf91 IFNA5 ITGB2 WWC1 TLR8 DOCK1 STAT1 IL4R ARHGEF26 IL9R PROSER3 MS4A2 SLC22A5 SMG7 IL17A NOS2 CD28 MUC4 HLA-DPB1 JUN NCF2 P4HA2 FCER1A HLA-DQA1
